Paper: PMC10779046
Gene lists read by software from the paper's tables and supplementary files (Rummagene). Names were converted to human gene symbols, whatever the organism studied; row order is not kept.

Column: ijms-25-00475.nxml--Protein_ID
Caption: Human Protein Atlas database. Thus, 49 potential targets for the THBQ protein were chosen (**Table 3**)  Putative protein targets for TBHQ in liver found in different databasesNFE2L2 (Nrf2)NFKB1RELAACACBESR1HSD17B10QDPRRORCSLC1A1TTRNRTNNR1H3GAPDHHSD17B3PDK4AHRTRPV1AKR1C3MAOAARF10MAOBNR1H4CHRNA4CES2NR1I2SULT1E1XDHALBCFBF2HSD11B1BCHECA5ACES1CYP1A2CYP2C9FCGRTALOX5CCR2FGRFPR1FPR2GPBAR1SYKHSD17B2ERAP1TFPIYES1
Genes (48): ACACB AHR AKR1C3 ALB ALOX5 AR BCHE CA5A CCR2 CES1 CES2 CFB CHRNA4 CYP1A2 CYP2C9 ERAP1 ESR1 F10 F2 FCGRT FGR FPR1 FPR2 GAPDH GPBAR1 HSD11B1 HSD17B10 HSD17B2 HSD17B3 MAOA MAOB NFKB1 NR1H3 NR1H4 NR1I2 NRTN PDK4 QDPR RELA RORC SLC1A1 SULT1E1 SYK TFPI TRPV1 TTR XDH YES1
